Paper: PMC11075828 (part 1 of 2)
Source: Rummagene, which extracts columns of genes from supplementary tables. Genes are given as human symbols even where the study used another organism, and not in the table's order.

Column: ppat.1012172.s006.xlsm-Fig_1_Clustering_heatmap__Mean-Ensembl
Genes (2374): A1BG AARSD1 ABCA2 ABCB10 ABCB9 ABCE1 ABCF2 ABHD14A ABHD16B ABHD2 ABHD8 ABLIM1 ABR ABRAXAS1 ABTB1 ACAD11 ACAD8 ACAP1 ACAP3 ACAT2 ACBD6 ACO2 ACOT13 ACOT8 ACRV1 ACSBG1 ACSF3 ACTL9 ACTMAP ACTN1 ACTN4 ACTR3 ACVR1B ADA ADA2 ADAD2 ADAM15 ADAM19 ADAM33 ADAMTS10 ADAMTS7 ADAMTSL4 ADARB1 ADCY3 ADCY7 ADCYAP1 ADGRA2 ADGRF3 ADGRG3 ADGRL1 ADIRF ADORA2B AEBP1 AEN AFDN AFF2 AFG3L2 AGAP2 AGAP3 AGK AHCTF1 AHNAK AHSA1 AK2 AK4 AKAP1 AKAP13 AKNA AKT3 AKTIP ALAS1 ALDH16A1 ALDH1A2 ALG1 ALOX12 ALOX12B ALOX15 ALOX5AP ALYREF AMIGO3 AMPH AMT ANAPC13 ANGPTL6 ANKFY1 ANKH ANKRD28 ANKRD40 ANKRD9 ANKS1B ANKZF1 ANO8 ANO9 ANP32A ANP32B ANP32E ANTXR2 ANXA9 AP1G2 APOBR ARF1 ARFGAP1 ARG2 ARHGAP11A ARHGAP30 ARHGAP45 ARHGAP9 ARHGDIA ARHGDIB ARHGEF1 ARHGEF2 ARHGEF39 ARHGEF4 ARHGEF6 ARID1B ARID4B ARID5B ARL10 ARL13B ARL17A ARMC5 ARMH1 ARPC2 ARPC4 ARPP21 ARSG ARV1 ASB16 ASB6 ASCL5 ASH1L ASTE1 ATAD2 ATAD2B ATAD3A ATF4 ATG10 ATG12 ATG14 ATG4D ATG7 ATIC ATN1 ATOX1 ATP11C ATP1A1 ATP2A1 ATP2A2 ATP2B4 ATP2C2 ATP5F1A ATP5F1B ATP5IF1 ATP5PB ATP6V0A1 ATP6V0A4 ATP6V0E2 ATP6V1B2 ATP6V1C2 ATP8B4 ATRAID AURKA AUTS2 AVIL AVL9 AVPR2 B2M B3GAT1 B3GNT4 B3GNT5 B4GALNT3 B9D2 BACC1 BACE1 BACE2 BACH2 BAG1 BAG2 BAHCC1 BAIAP2L2 BAIAP3 BANF1 BAZ1B BBIP1 BBS1 BBS2 BCAN BCAS4 BCL2L1 BCL2L11 BCL2L12 BCL7A BCL9L BCLAF1 BCS1L BDH1 BDP1 BEAN1 BEND6 BEST1 BHLHE40 BIN2 BMP8B BNIP3L BOLA2 BOLA2B BOLA3 BOP1 BPNT2 BRCA2 BRD7 BRF1 BRI3BP BRICD5 BRIX1 BRPF1 BRWD1 BSN BTBD2 BTF3 BUB1 BUB1B BUD31 BZW1 C10orf95 C12orf76 C16orf54 C17orf100 C17orf107 C19orf44 C1QBP C1orf122 C1orf167 C1orf21 C1orf35 C1orf56 C1orf74 C20orf144 C20orf204 C21orf91 C22orf23 C5orf58 C6orf120 C8G C9orf43 CA5A CA7 CACNA1A CACNA1H CACNB2 CALB1 CALCOCO1 CALHM2 CALM2 CALML4 CALR CALY CAMK1 CAND1 CANX CAP1 CAPG CAPN12 CAPN5 CARD14 CARM1 CARNS1 CASKIN1 CASP8AP2 CASTOR1 CAVIN1 CBFA2T3 CBFB CBL CBX1 CBX3 CBX5 CBX6 CBY1 CCAR2 CCDC107 CCDC124 CCDC157 CCDC183 CCDC188 CCDC200 CCDC28B CCDC57 CCDC59 CCDC69 CCDC73 CCDC78 CCDC85C CCDC88C CCDC92 CCM2 CCNA2 CCNB1 CCNE2 CCNG2 CCNH CCNI2 CCNK CCR10 CCR2 CCR3 CCR7 CCT3 CCT4 CCT5 CCT6A CCT7 CCT8 CD164 CD1A CD1D CD1E CD226 CD244 CD248 CD27 CD28 CD2BP2 CD300A CD34 CD37 CD38 CD46 CD47 CD48 CD6 CD69 CD72 CD82 CD84 CD96 CD99 CDC123 CDC14B CDC25A CDC42BPB CDC42EP3 CDC45 CDC6 CDCA3 CDCA5 CDCA7 CDCA7L CDK13 CDK5RAP2 CDK5RAP3 CDK6 CDT1 CEBPE CELF1 CEMP1 CENPB CENPN CENPO CENPP CENPT CENPV CEP128 CEP170 CEP250 CEP290 CEP43 CEP70 CEPT1 CES4A CFAP126 CFAP157 CFAP251 CFAP298-TCP10L CFAP410 CFAP57 CFAP73 CFB CFLAR CGREF1 CHAD CHAF1A CHD1 CHD2 CHD6 CHI3L2 CHMP1B CHPF CHPF2 CHRNB1 CHST11 CHST2 CHSY1 CHTF18 CHURC1 CIAO3 CIITA CIMAP1B CIMIP2A CIRBP CISD3 CKB CLBA1 CLCC1 CLIC1 CLIP2 CLIP3 CLN3 CLN5 CLP1 CLSPN CLSTN3 CLTC CLVS1 CMIP CMSS1 CMTM3 CMTM4 CMTM7 CNBP CNN2 CNOT1 CNOT2 CNOT9 CNP COA6 COG1 COG5 COL18A1 COL6A1 COL6A3 COPZ1 CORO1A CORO1B COX11 COX20 CPM CPNE9 CPSF6 CPT1A CRBN CREB3 CRELD1 CRELD2 CRKL CRLF1 CRTC3 CRYAA CRYBG1 CRYBG3 CRYZ CSDE1 CSE1L CSGALNACT2 CSNK1D CSNK2A1 CSPG4 CSRNP1 CSRNP2 CTBP2 CTC1 CTCF CTDSP1 CTNNA1 CTNS CTPS1 CTSH CTSW CTTN CUL4A CUL9 CXCR5 CYBC1 CYCS CYFIP1 CYP2D6 CYTH2 CYTH4 DAAM2 DALRD3 DARS2 DAZAP2 DBH DBI DBP DCAF1 DCAF13 DCDC2B DCLK3 DCLRE1C DCST1 DCTN5 DDAH2 DDB2 DDIT4 DDX1 DDX11 DDX18 DDX21 DDX31 DDX3X DDX46 DDX51 DDX55 DECR1 DEDD DEF6 DEGS2 DENND1C DENND2A DENND2D DENND4B DENND6B DEPP1 DESI2 DGAT1 DGKA DGKD DHFR DHODH DHX15 DHX32 DHX33 DHX38 DHX9 DIAPH1 DIP2A DKC1 DLEC1 DLG4 DMXL2 DNAAF2 DNAAF5 DNAH10 DNAH11 DNAH17 DNAJA1 DNAJA4 DNAJB1 DNAJB13 DNAJB5 DNAJB7 DNAJC14 DNAJC16 DNAJC17 DNAJC18 DNASE1 DNASE1L1 DND1 DNM2 DNMT3A DNTT DNTTIP2 DOC2A DOCK10 DOCK7 DOCK9 DOHH DOK6 DPF3 DPP10 DRAXIN DRC5 DRG1 DTL DTX1 DUOX1 DUSP10 DUSP2 DUSP6 DUT DXO DYNLL1 DYNLT4 E2F1 E2F2 EAF1 EBNA1BP2 ECE1 EEF1A1 EEF1D EEF2KMT EFEMP1 EFHD2 EGR1 EGR2 EGR3 EHBP1L1 EIF1AX EIF2AK1 EIF2B1 EIF2S1 EIF3A EIF3B EIF3C EIF3G EIF3J EIF4A1 EIF4A3 EIF4B EIF4G3 EIF5 EIF5A EIF5B EIPR1 ELK4 ELMO3 ELMOD3 ELOVL5 ELP4 ELP5 EMC1 EMC4 EME1 EME2 EMG1 EMILIN1 EMILIN3 EML3 ENDOD1 ENG ENO1 ENO3 ENOSF1 ENPP1 ENTPD5 EPAS1 EPB41L4A EPHA1 EPHX1 EPRS1 EPX ERBB2 ERBB3 ERCC1 ERFL ERH ESPN ESR1 ESRP2 ESYT1 ESYT2 ESYT3 ETFDH ETS1 ETS2 ETV5 ETV6 EVL EWSR1 EXO1 EXOC3 EXOC3L1 EXOC4 EXOSC9 EYS F10 FAAP100 FABP5 FADS1 FADS2 FAM120AOS FAM120B FAM131A FAM131B FAM149B1 FAM151A FAM168A FAM184B FAM219B FAM228B FAM76B FAM78A FAM86B1 FAN1 FANCA FANCD2OS FANCI FARP1 FARSA FARSB FBL FBLN7 FBRS FBXO10 FBXO11 FBXO46 FCGBP FCHSD1 FCMR FCRL6 FECH FEN1 FERMT3 FGFBP3 FHAD1 FHIP2B FIGNL2 FIRRM FKBP15 FKBP5 FKRP FLNA FLNB FLOT1 FLYWCH1 FMN1 FMNL1 FMNL3 FN1 FNBP1 FNDC8 FNTB FOXB1 FOXD2 FOXD3 FOXH1 FOXN2 FSD2 FSIP2 FTCD FTH1 FTSJ3 FUS FUT2 FUT7 FUT8 FYCO1 G3BP1 G3BP2 GABPA GABPB1 GABRB3 GADD45GIP1 GAL3ST4 GALNT2 GALNT6 GALNT8 GALNT9 GAPDH GAR1 GARS1 GART GAS7 GATA3 GATC GATD1 GBP2 GBP5 GCAT GCLC GCNT1 GDAP1 GDI2 GDPD5 GEMIN7 GGA1 GGACT GGCX GGT5 GINS1 GINS2 GJD3 GLB1L3 GLIPR1 GLIS2 GLO1 GLOD4 GLT8D1 GLUL GLYCTK GMFG GMPS GNA11 GNA15 GNAS GNB4 GNG13 GNL2 GNL3 GNPDA2 GNPTAB GNPTG GNS GOLGA8H GOLGA8N GOLGA8R GON4L GOT2 GP1BA GPANK1 GPATCH4 GPI GPN1 GPN3 GPR137 GPR142 GPR174 GPR25 GPR37L1 GPR68 GPR84 GPS1 GPS2 GPSM2 GPSM3 GPT GPX3 GRPEL1 GRWD1 GTF2H2C GTF2I GTF3C6 GTPBP1 GTPBP4 GTPBP6 GUCD1 GUK1 GXYLT1 GXYLT2 GZMA H1-0 H1-10 H2AC6 H2AZ1 HARS1 HASPIN HCAR1 HCFC1R1 HCLS1 HDAC1 HDAC7 HDAC9 HDC HDGF HDGFL3 HDHD2 HEATR1 HEPN1 HERC3 HERC6 HES4 HEXB HEXD HEXIM1 HEXIM2 HHIP HINT1 HIRIP3 HIVEP3 HK1 HK2 HLA-A HLA-B HLA-C HLA-E HMGA1 HMGB1 HMGB2 HMGB3 HMGN1 HMGN2 HMOX2 HNF1A HNRNPA1 HNRNPA2B1 HNRNPC HNRNPD HNRNPDL HNRNPH1 HNRNPH3 HNRNPK HNRNPM HNRNPR HOOK2 HOXA11 HOXA3 HOXB3 HPDL HSD17B1 HSD17B6 HSF1 HSFX3 HSP90AA1 HSP90AB1 HSP90B1 HSPA12B HSPA1B HSPA4 HSPA5 HSPA8 HSPA9 HSPD1 HSPE1 HSPG2 HSPH1 HTRA1 HYI HYOU1 HYPK IAH1 IARS1 ICAM3 ICE1 ID3 IDI2 IER2 IER3 IFFO2 IFI16 IFNAR2 IFNGR2 IFT20 IFT38 IFT54 IFT80 IFTAP IGF2 IGFBP7 IGSF10 IGSF22 IGSF8 IHO1 IKZF1 IKZF2 IL16 IL17D IL17RB IL18BP IL21R IL24 IL2RA IL2RG IL32 IL4R IL7R IL9R ILF3 IMP3 IMP4 IMPDH2 ING4 INO80E INTS11 INTS13 INTS3 INTS6 INTS8 IPO4 IPO7 IPPK IQCC IQCN IRAK1BP1 IRGQ IRX3 ISOC1 ISYNA1 ITFG2 ITGA1 ITGA5 ITGA6 ITGAL ITGB1BP1 ITGB2 ITGB7 ITK ITM2A ITM2B ITPKB JADE1 JADE3 JAK3 JAM3 JARID2 JCAD JMJD4 JMJD8 JPH3 JPT2 JSRP1 JUND KANK1 KANSL1L KARS1 KAT5 KCNA6 KCNK15 KCNK6 KCNMA1 KCNMB3 KCTD1 KCTD12 KCTD13 KDM1A KDM4A KDM5B KDM7A KDM8 KHK KHNYN KHSRP KIAA1614 KIF1A KIF23 KIF7 KIRREL1 KLC1 KLHL33 KLHL6 KLRK1 KMO KMT2B KPNB1 KRAS KREMEN2 KRI1 KRT1 KRT3 KRT72 KRT73 KRT77 KRT79 KTN1 LAIR1 LAMA5 LAMTOR4 LAPTM5 LARP1 LARP6 LARS1 LAS1L LASP1 LAT LATS2 LBHD1 LCAT LCORL LCP1 LCP2 LCTL LDB3 LDHA LDHB LDLR LDLRAD2 LEF1 LEMD2 LENG1 LENG9 LGALS1 LGALS8 LGALSL LHB LHFPL5 LHX4 LIAS LIMD1 LIMD2 LIMK2 LIMS1 LIMS2 LIPE LMBR1L LMLN LMNB1 LMNB2 LMNTD2 LMTK1 LNX1 LOC102724023 LOC122455342 LOC124904542 LONP1 LOXL1 LPCAT3 LRCH4 LRIF1 LRIG3 LRP10 LRP11 LRP6 LRRC1 LRRC24 LRRC37A3 LRRC41 LRRC4B LRRC51 LRRC59 LRRC75A LRRC8B LRRC8C LRRFIP2 LRRN2 LSM3 LSM4 LSM6 LSM7 LSMEM2 LTB LTO1 LTV1 LUC7L2 LY9 LYAR LYST LZTFL1 M6PR MACF1 MAD2L1 MAFK MAGED4 MAGOH MALT1 MAN1B1 MAN2A2 MAN2C1 MAP1A MAP2K1 MAP3K14 MAP3K15 MAP3K3 MAPK8IP3 MAPKAPK2 MAPKBP1 MAPRE1 MARCHF1 MARF1 MARS1 MASP2 MASTL MATCAP1 MATN1 MATR3 MB MBD3 MBP MCFD2 MCHR1 MCL1 MCM10 MCM2 MCM3 MCM3AP MCM4 MCM5 MCM7 MEA1 MEAK7 MED14 MED16 MED22 MED26 MEF2D MEGF8 MEIOC MELTF METAP2 METTL22 METTL3 METTL5 MFGE8 MFSD11 MFSD12 MGAT3 MGAT4A MGAT4B MGST2 MIB2 MICAL1 MICAL2 MICOS10 MICOS13 MIDEAS MIEF1 MIF4GD MISP3 MKRN1 MLLT11 MLLT6 MLX MMEL1 MMP19 MMP24 MMP25 MMP9 MMS19 MND1 MNMIP1 MOB3A MOCS1 MORF4L2 MORN1 MPHOSPH10 MPHOSPH9 MPI MPIG6B MPRIP MPV17L2 MPZL3 MRAP MRC2 MRFAP1 MRGPRD MROH1 MROH6 MROH8 MRPL34 MRPL37 MRPL40 MRPS12 MRPS24 MRPS33 MRPS34 MRTFA MRTO4 MSMP MSN MST1 MTCH1 MTDH MTFR1 MTHFD1 MTHFD1L MTHFD2 MTMR10 MTREX MTRF1L MUC4 MVK MXD3 MXRA8 MYADM MYBBP1A MYBL2 MYC MYEF2 MYH11 MYH9 MYL12A MYO19 MYO1B MYO1E MYO1G MYO7B MYT1L MZB1 NAA38 NAA50 NAB2 NABP2 NADK2 NAIP NANS NAP1L1 NAPEPLD NAPSA NARS1 NASP NAXE NBPF15 NBPF8 NBR1 NCAPD2 NCBP3 NCDN NCKAP1L NCLN NCOA2 NCOA3 NCOR1 NDFIP2 NDST3 NDUFA2 NDUFA3 NDUFA6 NDUFB11 NDUFS6 NDUFS7 NEB NECAP2 NEFM NEIL1 NEIL2 NEIL3 NEK4 NEK8 NETO2 NEU4 NF1 NFE2L3 NFKB2 NHS NINJ2 NKX3-1 NKX6-2 NLN NLRC5 NLRP1 NLRP6 NME1 NME2 NMT2 NMUR1 NOL3 NOL6 NOLC1 NOP56 NOP58 NOPCHAP1 NOTCH3 NOXO1 NPB NPIPB5 NPIPB9 NPM1 NPR2 NPRL3 NR2C2 NR2C2AP NRBP1 NRDE2 NREP NRM NRROS NSA2 NSD2 NSMF NSUN2 NT5DC4 NTMT1 NTPCR NTSR1 NUCLEOLIN NUDC NUDT13 NUDT15 NUDT22 NUDT5 NUMA1 NUP205 NUP210 NUP214 NUP62 NUP88 NUP98 NUSAP1 NUTM2G NXPE3 OAZ3 OBI1 OBSCN OCSTAMP ODC1 OGG1 OMG ONECUT2 OPA3 OPALIN OPTN OR10R2 OR7C1 ORM2 OSBPL10 OSBPL3 OTOF OTUD4 OVOL1 OXCT1 OXSR1 P2RX2 PA2G4 PABPC4 PABPN1 PAFAH1B2 PAICS PALD1 PALS2 PANK2 PAOX PAQR4 PARD3 PARK7 PARL PARP1 PARP8 PARVG PAXIP1 PBK PBXIP1 PCBP2 PCBP3 PCCB PCDH9 PCGF2 PCGF3 PCGF5 PCMTD1 PCNA PCNX1 PCNX4 PCSK6 PDAP1 PDCD4 PDE4DIP PDE6B PDE9A PDGFC PDHX PDK1 PDK2 PDS5A PDZD8 PEBP4 PECR PELI2 PELI3 PES1 PEX10 PEX5 PEX6 PFAS PFDN6 PFN1 PGD PGGHG PGLYRP2 PGP PGRMC1 PHACTR1 PHB1 PHC1 PHF12 PHF19 PHGDH PHIP PHKG1 PHKG2 PHLDA1 PHYKPL PI16 PIGF PIGL PIH1D2 PIK3C2B PIK3IP1 PIK3R3 PIK3R5 PIKFYVE PITPNA PITX2 PKIG PKMYT1 PKP4 PLA2G2F PLCB2 PLCD4 PLCE1 PLCG1 PLEKHG2 PLEKHG6 PLEKHJ1 PLGLB1 PLGLB2 PLK1 PLK4 PLPP1 PLPPR2 PLXNA3 PLXNB1 PLXNB3 PLXNC1 PM20D2 PMCH PMEL PMPCB PNMA8B PNN PNO1 PNPLA7 PNRC1 POC1B POLD2 POLE POLE3 POLG POLQ POLR1A POLR1C POLR2A POLR2D POLR2E POLR2F POLR2H POLR2I POLR3K POU4F1 PPARGC1B PPFIA3 PPFIA4 PPFIBP2 PPIA PPIG PPIL1 PPIL2 PPIL6 PPM1G PPM1M PPOX PPP1CA PPP1R10 PPP1R14B PPP1R15A PPP1R16A PPP1R16B PPP1R18 PPP1R1A PPP1R37 PPP1R9B PPP2R5D PPP5C PPT1 PRDM8 PRDX2 PRF1 PRICKLE1 PRICKLE4 PRIMPOL PRKACA PRKAR1A PRKAR1B PRKCA PRKCB PRKCZ PRMT1 PRMT5 PRORP PROX2 PROZ PRPF39 PRPF4 PRPF40B PRPF6 PRPS1 PRPS2 PRR12 PRR19 PRR3 PRR33 PRR4 PRR7 PRRT2 PRUNE2 PSAP PSAT1 PSD PSD4 PSMA3 PSMA5 PSMA6 PSMA7 PSMB3 PSMB5 PSMC1 PSMC3 PSMC3IP PSMC5 PSMD1 PSMD11 PSMD12 PSMD2 PSME1 PSME3 PSMG1 PSMG2 PTCD1 PTGER4 PTGES3 PTK2 PTK2B PTK7 PTMA PTOV1 PTP4A2 PTP4A3 PTPA PTPN6 PTPN7 PTPRC PTPRCAP PTPRE PTRH2 PTRHD1 PURB PUS1 PUS10 PVRIG PWP2 PXN QTGAL R3HDM1 RAB23 RAB37 RAB43 RAB8A RAB8B RABEP1 RABL6 RAC2 RAD1 RAD17 RAD18 RAD23A RAD23B RAG1 RAG2 RAI2 RALB RAN RANBP1 RANGRF RAP1B RAPGEF3 RAPH1 RARA RASA1 RASA2 RASAL3 RASD2 RASEF RASGRF2 RASSF5 RB1 RBBP4 RBBP6 RBCK1 RBIS RBL2 RBM12B RBM20 RBM25 RBM28 RBM3 RBM38 RBM4B RBMS1 RBMX RBP5 RCBTB2 RCC1 RCC1L RCE1 RCN1 RCSD1 RDH13 RECQL4 RECQL5 RELA RER1 RETSAT REV1 RFC5 RFLNB RFTN1 RFXANK RGL2 RGP1 RGPD5 RGS3 RGS6 RHBDD3 RHCG RHD RHOBTB2 RHOF RHOU RIF1 RILPL1 RIMS3 RIOK2 RIPOR1 RLIM RMND5B RMP64 RNF123 RNF125 RNF141 RNF167 RNF187 RNF213 RNF215 RNF32 RNF39 RNF43 RNF44 RNPS1 ROM1 RPAIN RPF2 RPL10 RPL13A RPL14 RPL17 RPL18A RPL19 RPL21 RPL22 RPL3 RPL35 RPL41 RPL7 RPL7L1 RPLP0 RPP38 RPS11 RPS14 RPS2 RPS23 RPS27A RPS28 RPS29 RPS3A RPS6 RPS7 RRM1 RRM2 RRP1 RRP9 RSKR RSL1D1 RSPH10B RSPH10B2 RSPH3 RSPH9 RSRC1 RUFY2 RUFY3 RUNDC1 RUNDC3A RUNX1 RUNX2 RUNX3 RUVBL2 RXRA RYR3 S100A1 SACM1L SAFB SAFB2 SAMD10 SAMD11 SAMD9L SARAF SARDH SART1 SAT1 SAXO3 SCD SCG2 SCGB1A1 SCLT1 SCO2 SCX SDF2 SDR39U1 SEC16B SEC24C SECISBP2L SEH1L SELENOI SELENON SELENOO SELENOP SELL SEM1 SEMA4A SEMA4C SEPHS1 SEPTIN1 SEPTIN2 SEPTIN9 SERBP1 SERF2 SERHL2 SERINC4 SERINC5 SET SETD1A SETD6 SETX SF1 SF3A3 SF3B2 SFPQ SFT2D3 SFXN2 SGPL1 SGPP2 SGSM3 SH3BGRL3 SH3BP1 SH3D19 SH3GL1 SH3KBP1 SH3PXD2A SHFL SHISA7 SHLD2 SIAE SIDT2 SIGIRR SIK2 SIPA1 SIT1 SIVA1 SKAP1 SKIL SKP1 SLA2 SLAMF8 SLBP SLC11A1 SLC12A4 SLC13A5 SLC16A3 SLC16A6 SLC16A8 SLC18A2 SLC19A1 SLC1A5 SLC20A1 SLC22A23 SLC24A5 SLC25A26 SLC25A35 SLC25A4 SLC25A44 SLC26A1 SLC27A2 SLC27A3 SLC27A5 SLC29A1 SLC2A12 SLC2A3 SLC31A2 SLC33A2 SLC35E2B SLC35E3 SLC35E4 SLC39A7 SLC3A1 SLC40A1 SLC46A1 SLC48A1 SLC4A5 SLC5A10 SLC5A2 SLC5A6 SLC6A20 SLC6A9 SLC7A11 SLC7A6OS SLC9A3 SLC9A5 SLFN11 SLFN5 SLFNL1 SLIT1 SMAD3 SMAD6 SMAD7 SMAGP SMARCA2 SMARCA4 SMARCA5 SMARCC2 SMARCD3 SMC1A SMC4 SMC6 SMCR8 SMG7 SMIM24 SMIM3 SMIM44 SMPD1 SMPD2 SMPD4 SNAI3 SNAP47 SNAPC5 SNF8 SNRNP25 SNRNP35 SNRNP70 SNRPA SNRPB SNRPC SNRPD2 SNRPF SNRPG SNTG2 SNU13 SNX11 SNX14 SNX17 SNX20 SNX21 SNX22 SNX5 SOD1 SORD SORL1 SOX11 SOX12 SOX13 SOX4 SP140L SPAG1 SPATA1 SPATA2 SPATA31H1 SPATA32 SPATA6L SPCS3 SPDYA SPDYE3 SPECC1L SPEG SPINT2 SPMIP1 SPN SPNS1 SPNS2 SPOCK2 SPOUT1 SPRN SPRTN SPRY4 SPTBN1 SPTBN2 SQSTM1 SRCAP SREBF1 SRM SRPK3 SRR SRRM2 SRRT SRSF1 SRSF10 SRSF11 SRSF2 SRSF3 SRSF7 SSBP1 SSBP2 SSC5D SSRP1 SSTR4 ST3GAL1 ST3GAL5 ST6GAL1 STAB1 STAG1 STAG2 STAG3 STARD3 STARD5 STARD7 STAT1 STAT2 STAT3 STAT5A STAT5B STING1 STIP1 STK10 STK16 STK17A STK17B STMN1 STOX2 STPG3 STRA6 STRADA STRBP STT3B STUB1 STX16 SULF2 SUMF2 SUMO2 SUMO3 SUN2 SUPT16H SUPT4H1 SUV39H2 SVIL SVIP SYCP3 SYNC SYNCRIP SYNE1 SYNE3 SYNGR2 SYT15 SYT15B SYTL1 TACC3 TADA3 TAF10 TAF15 TAF5L TAF9B TAFAZZIN TAGLN TAL1 TANGO6 TAP1 TAPBP TAPBPL TARDBP TASOR2 TATDN1 TAX1BP1 TBC1D10A TBC1D10B TBC1D17 TBC1D20 TBCB TBCD TBKBP1 TBL1XR1 TCERG1 TCF12 TCF7L1 TCHP TCOF1 TCP1 TCTN1 TDG TDRD9 TECR TEFM TENM1 TESPA1 TEX10 TEX2 TEX9 TFAP2E TFDP1 TFIP11 TFRC TGFBR2 TGOLN2 THAP11 THAP2 THAP3 THAP7 THBS3 THEM6 THOC6 THRA THUMPD3 TIGD5 TIMELESS TIMM13 TIMM44 TIMM50 TIMP1 TK2 TKFC TKT TLCD3A TLE5 TLK2 TLNRD1 TLR9 TLX2 TM6SF1 TM7SF3 TMA7 TMC6 TMC8 TMCC1 TMCO1 TMED1 TMED2 TMED4 TMEM108 TMEM115 TMEM120B TMEM121B TMEM129 TMEM138 TMEM147 TMEM184A TMEM200B TMEM220 TMEM238 TMEM258 TMEM39A TMEM50A TMEM91 TMPO TMPRSS9 TMSB4X TMX4 TNC TNFAIP1 TNFAIP3 TNFAIP8 TNFRSF14 TNFRSF1B TNFRSF21 TNFSF13 TNPO1 TNRC18 TNRC6A TNRC6C TOGARAM2 TOMM20 TOMM40 TOMM5 TONSL TOP2A TOR1A TOR1B TP53BP1 TP53I13 TPD52 TPI1 TPM2 TPM4 TPO TPPP TPSG1 TPST2 TPT1 TRA2B TRABD TRAF1 TRAF4 TRAP1 TRAPPC4 TRAPPC8 TRIM14 TRIM24 TRIM25 TRIM37 TRIM47 TRIM52 TRIM59 TRIM73 TRMT112 TRNT1 TRO TRPV6 TSACC TSC22D4 TSHR TSLIG3B TSPAN31 TSPAN4 TSPAN7 TSPEAR TSPOAP1 TSR1 TSSK3 TSTD2 TTC28 TTI2 TTLL12 TUBA1B TUBA4A TUBB TUBB6 TUBGCP2 TUBGCP4 TUFM TXLNG TXNDC5 TXNRD1 TXNRD2 TYMP TYMS TYRO3 TYW1 U2AF1 U2AF2 UBA7 UBALD2 UBAP2L UBASH3A UBE2A UBE2G2 UBE2H UBE2K UBE2S UBXN10 UBXN11 UBXN6 UCK2 UFSP2 UHRF1 ULBP1 UNC13D UNC45A UNC5A UNG UQCC2 USP1 USP10 USP11 USP14 USP20 USP30 USP34 USP37 USP39 USP45 USP54 USP7 UTP15 UTP18 UTRN VAMP1 VAPA VAT1 VAV1 VAV3 VCL VDAC3 VGF VIL1 VIM VOPP1 VPS13B VPS13D VPS29 VPS35 VPS35L VPS37B VPS4A VPS52 VPS9D1 VRK1 VSIG10 VSIG4 VTI1B WBP11 WDR12 WDR26 WDR3 WDR43 WDR55 WDR73 WDR75 WDR82 WDR83 WDR86 WDR88 WIPI1 WNK2 WNT1 WRAP53 WSB2 WTAP XAF1 XCR1 XIRP1 XKR5 XPOT XRCC1 XRCC2 XRCC3 XRCC5 XRCC6 XYLT1 YBX1 YBX3 YDJC YES1 YIF1A YIPF2 YRDC YWHAE YWHAG YWHAH YWHAQ ZACN ZBED2 ZBED5 ZBTB1 ZBTB10 ZBTB25 ZBTB32 ZBTB45 ZC3H10 ZC3H12A ZC3H12B ZC3H14 ZC3H18 ZC3HAV1 ZCCHC14 ZCCHC17 ZFP36 ZFP36L1 ZFYVE21 ZHX3 ZMAT2 ZMIZ1 ZNF100 ZNF135 ZNF142 ZNF160 ZNF175 ZNF19 ZNF205 ZNF22 ZNF226 ZNF227 ZNF232 ZNF24 ZNF263 ZNF273 ZNF274 ZNF276 ZNF3 ZNF30 ZNF300 ZNF324 ZNF333 ZNF354C ZNF397 ZNF433 ZNF446 ZNF469 ZNF473 ZNF48 ZNF480 ZNF496 ZNF497 ZNF511 ZNF517 ZNF529 ZNF546 ZNF550 ZNF552 ZNF562 ZNF566 ZNF575 ZNF593OS ZNF7 ZNF706 ZNF710 ZNF740 ZNF771 ZNF774 ZNF791 ZNF821 ZNF827 ZNF862 ZNF875 ZNF878 ZNHIT3 ZNRF1 ZNRF2 ZSCAN22 ZSWIM4 ZWINT ZYX ZZEF1
